Paper: PMC11404564
Gene lists read by software from the paper's tables and supplementary files (Rummagene). Names were converted to human gene symbols, whatever the organism studied; row order is not kept.

Column: JCB_202312119_TableS1.xlsx-Maxquant-proteinGroups-6_sample-Gene_names
Genes (744): ATP5ME TFG ASB12 EIF2S1 FMR1 H1-5 NAA50 SF3B3 LSM14A PSMC3 VCP AHCY CASP8AP2 SF1 APOC3 PPIA RPL11 SQOR MAP4 EEF2 PHB1 HSPA4 GLYATL3 PRRC2A CCDC63 EIF4G1 KARS1 EIF3B PGAM5 CCT8 MRPS22 TMPO PES1 PEX14 HNRNPF MYBBP1A PLCB4 PLCB3 YWHAZ YWHAH GNL3 ATP6V1G3 RPA1 HNRNPH1 GOLT1B FIG4 ATP5PF DMD ATP5F1C CNGA3 KNDC1 ADCK2 DDX6 CCT4 GEMIN5 CCDC137 RPS23 RPS2 ARF4 ISYNA1 SRP19 MPHOSPH8 FLNA SPATA2 SRRM2 TARS1 CP ZNF148 PYCR1 HSPA5 SEPTIN7 MTHFR GART AKR1C3 AKAP11 PAPOLG DDX27 PPIB HNRNPU TPM1 VAPA PPM1G PLIN3 LRRC59 ILF2 HSPA8 VTI1A PRDX1 BRCA2 TXLNA MRPS7 ELAC2 RAB8A LMNA ZFTRAF1 RBM25 HNRNPC EBP PHLDB2 FASN VIM RANBP1 ARHGEF12 LMNB1 UBQLN2 INPPL1 NARS1 MYO1C DNAH17 TMSB10 RPL10A LARS1 RECQL JUP VDAC1 RRBP1 HMGB3 SVIL PSAT1 EIF3G RPS12 RPL13 SLC25A1 CSE1L CAPZB EWSR1 YBX3 MRPS14 NDUFA7 RPL12 DBT RPLP1 ACOT9 DNAJA2 RPL9 SNRPD1 COX6C H1-0 PHB2 CTNND1 H1-2 LRPPRC IWS1 NUCLEOLIN VCAN PCNA KHDRBS1 TMOD3 RPS6 H2AC21 RPL4 FAM3C PSME2 LETM1 ACTN4 PRKDC EIF3D H1-4 METAP2 HSP90AB1 ATP5PO DDX21 SLC3A2 MCM3 FBL TOMM20 FAU RPS5 H4C1 CCDC124 SFXN1 EPRS1 RPL7 HNRNPD EIF3L RALY PHOX2B GANAB FXR2 MARCKSL1 SF3B1 SSRP1 XRCC6 SSB YWHAB SART3 VDAC2 KRT2 PSMC6 NIFK TUBB3 CFDP1 NOLC1 PSMB2 TCP1 ALB UPF1 KPNA2 SFPQ NMT1 ATP5MG TAF15 YWHAE HSP90B1 ATP5PD SNRPF MTHFD1 SLC12A7 ARCN1 CCT6A PLEKHA7 DYNC1LI2 U2AF1 DBN1 NOP16 FRMD4B CAND1 RPL18 HNRNPA3 GTF2I SEPTIN10 RPS3 RPL8 BCAP29 CD44 SMC4 UBAP2L HNRNPA0 SSBP1 EIF2A ADAR PFN1 FXR1 RPS16 CSDE1 DHX15 PKM DDX5 EIF3M CLIC1 SCD RPS14 ECSCR LARP1 THRAP3 IMMT PPA1 MYH14 DEK PGK1 MTG2 UBA1 HACD3 SUPT16H YTHDF2 MAP4K4 BRIX1 SLIRP STAU1 DDX17 RPS25 TCOF1 CSTB TIMM50 RB1CC1 EIF3H ATP5F1B TPD52L2 SRPRB RTCA RTN4 SRPRA CAPZA1 VASP SURF4 AHNAK ASNS PYM1 RAB1A RPS15 XRN2 RPL28 PSMD6 RPLP2 NASP TPM3 URM1 GPI UPP1 LRRC47 YARS1 TECR ZFR H3-7 UTP18 CAVIN1 RAB8B HSD17B10 SUB1 PEX5 MTDH KATNAL2 HMGN1 RPL22 RPSA RTCB DRG1 HNRNPM PLD1 BAIAP2L1 SARNP ADRM1 LDHB UNC13B HSPA9 DAZAP1 HELLS SEC14L4 PSMA1 MAP2 TMED2 ANKRD12 AKAP12 SDHA ZC3HAV1 RPS27 INPP5A ZNF207 DYNC1I2 CTPS1 RER1 USP13 SKP1 PSMC2 TOMM22 ADNP KRT5 WDR36 MRPL12 GOLGA2 NOP58 CTU2 EIF3F HNRNPK RPS18 DARS1 CAPRIN1 SF3A1 PNO1 NOP2 CHTOP BANF1 RPL21 SRP72 FEN1 PYCR2 ARHGAP19 SPATS2 PRKG1 CCT5 SNU13 RBBP7 PCBP1 EIF2AK2 CRYZ RTRAF RBX1 MRPL17 RPL32 TIMM44 CANX COPA TLN1 RPL23A PSMD2 UQCR10 G3BP2 CTU1 RPS8 NRDC SRSF2 EIF6 ENAH GAPDH HSPB1 TMEM41B BACH1 SRSF3 EEF1D KDM5A H2BC11 ACLY IGF2BP3 SLC25A5 DLAT IARS1 TSLIG3B CNNM2 MAP1B FKBP3 CFL1 EIF4G2 PA2G4 THUMPD1 TRIM21 PSPC1 CLTC HMGA2 SNRNP200 SLC25A11 EIF3E RPL29 EPHA2 RPF2 CORO1C HSPE1 TAGLN2 TSPO PPP2R1A PARP8 RPL30 ABCF1 LUC7L3 RPL34 RPS15A RACK1 ZFAND4 RPS20 FAM120A LIMA1 FAM184B GZF1 FUS FBLIM1 ANP32E RPS21 EEF1G EFTUD2 PSMC1 PRKCSH PLEC HSPD1 DTD1 NDUFB6 ABCF2 MORC2 TMED9 MCPH1 EML4 PTMS PTBP1 TRMT112 PTRH2 SEC61B KIF5B GCC2 NSUN2 TMX3 HSD17B12 EIF3K STRAP BASP1 BRAT1 RPL7A RPN2 MYOF EEF1A2 COPB1 DHX9 FUBP1 GNG12 TGDS PPP1R16A HNRNPL ZNF157 VAT1 SRRT CCT7 LRRFIP2 ILF3 S100A11 SNRPA HSP90AA1 CCT2 RPL31 LYVE1 PSMC5 RPS13 SRP54 RPL26L1 TFE3 PSMA2 PRPF19 SNAP29 IQGAP1 RPS28 P4HB CKAP5 TSTD1 GATD3 FSCN1 DNAJC19 YWHAG C1QBP DECR1 TPI1 SF3B2 ALDOA TBL2 PRRC2C CCAR1 SFN MDH2 FLII RFC3 SND1 HNRNPH3 COL2A1 ANXA1 YBX1 ACADVL KPNA1 EIF3A PIN1 PDCD5 RPL37A OCIAD2 PDZD2 PABPC1 IPO7 CCT3 KHSRP SNRNP70 PSMD12 ELOVL1 RPL27 SRSF7 ATP5PB HMGB2 C2orf78 RAD23B NPM1 CUTA AARS1 PSME1 ACTR2 CALR MYL6 EDF1 LDHA EMC2 ATP5F1A RPL14 RPL36 AGL NAP1L1 PHGDH MCM7 HDLBP PARK7 RAN MAGED2 SYNCRIP PABPC4 RPL23 LLGL1 SSX5 DDX1 EEF1B2 SEPTIN9 ANP32A ART4 OBSCN CNP AIFM1 H1-10 COTL1 NONO DNAJC2 NPM3 GSN RPL3 OGT DYNC1H1 RPL35A GTPBP8 ETF1 PTGES3 NRXN3 NDUFA5 CYFIP1 ITGA11 GSTP1 RPN1 SLC25A3 ATXN2L FYCO1 CENPU AURKA CPT1A CDK9 VTN MATR3 EHBP1L1 RPL6 STAT3 FKBP4 PARP1 HADHA KIF14 ATP5MK ANXA5 LRRFIP1 ALYREF XRCC5 CDC42 EMD SH3GLB2 CLIP1 NDUFA9 LARP7 ABCE1 AFG3L2 RPS24 MYH10 CMPK1 G3BP1 SERBP1 NAP1L4 RPS3A POLD1 RANGAP1 SHMT2 RPS11 BUB3 KPNB1 TOP1 RPS29 CHST11 ACAT1 H1-3 ARHGEF19 CYCS RAB7A STIP1 CYC1 PHKG1 RPS9 SEPTIN11 CHTF8 PURB SRP68 DNAJB1 PRSS3 FARSA MARCKS HNRNPDL CTSB HRNR OLA1 MAPK1IP1L TXN ASAP2 DENR MRM1 RPS4X RIOX1 RPL24 HNRNPAB EIF3I SLC22A14 EIF4H VARS1 GIGYF1 ANP32B CS TOR1AIP1 LARP4B TFRC TUFM ACSL3 CSRP1 GSTZ1 PDCD6IP RPL15 HSD17B4 KRT9 RPL27A CDC37 DHX36 RPL35 HNRNPR RBM3 TMSB4X CUL4B HARS1 SH3D19 CA5B KRT1 EIF5B MCM5 NEB EIF4E2 API5 SMC3 ENO1 RUVBL2 DNAJA1 ARHGAP21 EIF2S2 PCMT1 PCBP2 RPS19 PRPF8 SRP14 RPS7 MRPS18B RPL18A KTN1 SATL1 YWHAQ KRT10 STMN2 RPL26 RBM39 GNPAT APEX1 USO1 PTMA HMGA1 TSR1 LMNB2 MYH9 TUBAL3 SMARCC1 RPL19 TUBB RPL5 C20orf96 TCERG1 DHX29 RAB10 SMC2 RPS17
